Paper: PMC10669432
Gene lists read by software from the paper's tables and supplementary files (Rummagene). Names were converted to human gene symbols, whatever the organism studied; row order is not kept.

Column: biomolecules-13-01640.nxml--Biomarker
Caption: ILs. A summary of our findings from the included studies can be found in **Table 1**  Summary of included articles assessing the association between interleukins and peripheral artery diseaseIL-1βIL-2IL-5IL-6IL-8IL-4IL-10IL-12
Genes (5): IL10, IL2, IL4, IL5, IL6
